Source: Rummagene, which extracts columns of genes from supplementary tables. Genes are given as human symbols even where the study used another organism, and not in the table's order.

Genes (7): C2, C3, C4A, C5, C6, C7, C9
Column: nihpp-2023.09.25.559086v1.nxml--Nr
Caption: C1C2C3C4C5C6C7C8C9

Paper: PMC10557593
